Paper: PMC12315489
Gene lists read by software from the paper's tables and supplementary files (Rummagene). Names were converted to human gene symbols, whatever the organism studied; row order is not kept.

Column: FSB2-35-e21219-s001.docx-1-Gene
Genes (6): ACTA2 COL1A1 EGLN2 PGK1 SLC23A1 SLC23A2
